Gene lists read by software from the paper's tables and supplementary files (Rummagene). Names were converted to human gene symbols, whatever the organism studied; row order is not kept.

Genes (10): AKT1, CASP3, EGFR, HIF1A, MYC, PTGS2, STAT3, TNF, TP53, VEGFA
Column: medi-103-e36593.nxml-Table_1-Gene_symbol; medi-103-e36593.nxml-Table_2-Gene_names

Paper: PMC10869047
